Paper: PMC6610725
Source: Rummagene, which extracts columns of genes from supplementary tables. Genes are given as human symbols even where the study used another organism, and not in the table's order.

Column: 9406146.f3.xlsx-Sheet1-Unnamed_0
Caption: Supplementary Table 3: quantitative expression levels of human immune response genes  Click here for additional data file
Genes (85): ACE AGTR1 BAX BCL2 BCL2L1 C3 CCL19 CCL2 CCL3 CCL5 CCR2 CCR4 CCR5 CCR7 CD19 CD28 CD34 CD38 CD3E CD4 CD40 CD40LG CD68 CD80 CD86 CD8A CSF1 CSF2 CSF3 CTLA4 CXCL10 CXCL11 CXCL8 CXCR3 CYP7A1 EDN1 FAS FASLG FN1 GNLY GZMB HLA-DRA HMOX1 ICAM1 ICOS IFNG IKBKB IL10 IL12A IL12B IL13 IL15 IL17A IL18 IL1A IL1B IL2 IL2RA IL6 IL7 LIF LRP2 LTA LY96 MIF NFATC3 NFATC4 NFKB2 NOS2 PF4 PRF1 PTGS2 PTPRC SELE SELP SKI SMAD3 SMAD7 STAT3 SYK TBX21 TGFB1 TNF TNFRSF18 VEGFA

Column: 9406146.f2.xlsx-Sheet1-Gene_Symbol
Caption: Supplementary Table 2: list of human immune response genes  Click here for additional data file
Genes (95): ACE AGTR1 AGTR2 BAX BCL2 BCL2L1 C3 CCL19 CCL2 CCL3 CCL5 CCR2 CCR4 CCR5 CCR7 CD19 CD28 CD34 CD38 CD3E CD4 CD40 CD40LG CD68 CD80 CD86 CD8A CSF1 CSF2 CSF3 CTLA4 CXCL10 CXCL11 CXCL8 CXCR3 CYP1A2 CYP7A1 EDN1 FAS FASLG FN1 GAPDH GNLY GUSB GZMB HLA-DRA HLA-DRB1 HMOX1 HPRT1 ICAM1 ICOS IFNG IKBKB IL10 IL12A IL12B IL13 IL15 IL17A IL18 IL1A IL1B IL2 IL2RA IL3 IL4 IL5 IL6 IL7 IL9 LIF LRP2 LTA LY96 MIF NFATC3 NFATC4 NFKB2 NOS2 PF4 PRF1 PTGS2 PTPRC SELE SELP SKI SMAD3 SMAD7 STAT3 SYK TBX21 TGFB1 TNF TNFRSF18 VEGFA
